Paper: PMC5680774
Gene lists read by software from the paper's tables and supplementary files (Rummagene). Names were converted to human gene symbols, whatever the organism studied; row order is not kept.

Column: 40246_2017_122_MOESM1_ESM.xlsx-SNP_with_changes_of_adenine-Unnamed_3
Caption: All exon (n = 404,454) and intron (n = 363,**1**)  Human genome (hg19) coordinates of SNP at branchpoint site. (XLSX 66 kb)
Genes (188): SYCP2, HLA-DRB1, MLLT6, COL11A1, THSD7A, FNIP1, MYO1C, RAP1GAP, RRM2, STIP1, SBNO2, MYH11, PLCB2, CHIA, LONRF1, SLC68A1, GABRG3, ATP6V1D, HEATR3, ANKRD6, TMEM130, RNF151, ALDH1L2, ABCD2, GOLGA7, GAB4, NR1H4, OBP2A, DTNB, MYO3B, NAT8, CD300LG, ARHGAP32, POLG, TMEM176A, BRSK2, LDB3, FLT4, VPS16, SEMA7A, CELSR2, PRKG1, FBN3, FAM131C, FBXO25, NOMO2, DNAJA4, PKD1, PLEKHJ1, DOK7, HRG, XPC, SFXN4, ZNF699, FAT2, FANCA, COL2A1, POR, SPATA6L, RIMS4, MFN2, C4B, SLC75A1, PFKP, PAX8, ITIH1, WFDC10B, REG1B, TLR3, ROM1, HECTD2, MYH7, DAGLA, LST1, SRSF7, COL9A3, UBE2M, HLA-B, CCNA1, TTN, BLTP1, ICAM1, MET, ODR4, REEP6, FHIP2B, EFHC1, TMEM144, LRP1, GLT8D1, PACS1, USP7, NBEA, PKN1, TSPAN4, DNAJC21, NDUFS3, KLC3, PFKFB3, APBB3, ATG2B, SOS1, TECPR2, COL11A2, SMG1, ECE2, EIF3G, C1orf162, COL3A1, MCM8, CLIC6, CAMTA2, TRIM8, KHSRP, SPSB2, COL6A2, ADAMDEC1, CASKIN2, PIP5KL1, PKD1L1, COPA, SYBU, SP140, FBL, CDC42BPB, SMPDL3B, FAM151A, CYP2C19, TMEM106C, SLC5A9, TENM4, EI24, MYCBP2, IGFBP7, CMTM4, ATP1B1, DNAH8, IL2, SVEP1, ARFGAP3, CDHR2, UBA5, GGTLC2, VSIG10L, TTC28, NCKAP1L, DNAJB12, MIER2, SIPA1L1, LATS2, DPYS, PANK4, CEP104, PLXNA2, RPL32, DOCK2, RIPOR3, MUC16, DPP9, CBY1, FCHO1, CUTC, LEMD3, CACNA2D3, FABP12, CHRD, A2M, HSPG2, PLB1, CRAT, DDX11, KDM3A, DPY19L2, CBX6, RAD9A, LOXHD1, AFG2B, MTOR, PDSS1, FLCN, TMEM254, SLC29A4, ALG12, CDC42BPG, IFI35, ARAF, TBC1D32, CACNA1D

Column: 40246_2017_122_MOESM1_ESM.xlsx-SNP_without_changes_of_adenine-Gene_name
Caption: All exon (n = 404,454) and intron (n = 363,**1**)  Human genome (hg19) coordinates of SNP at branchpoint site. (XLSX 66 kb)
Genes (338): CDK9, COL9A3, KDM2B, CAPN3, RHOT2, PLK2, BRSK2, SZT2, NR1H4, TTYH3, KLK9, LY6E, EIF3C, ANKS3, LITAF, TRAF3IP3, C18orf21, ALDH6A1, CDC25B, ANO2, CELSR2, ALOX12B, LAMP5, C3, TAP1, PER2, FBN3, TONSL, SEMA7A, RABGGTA, CAPN11, USP20, ITGB5, PGGHG, DNAH14, MYO15B, C4B, GEMIN5, GLI2, NRDC, BOP1, SLC15A2, SIK1, RPP14, MGAM, INTS10, DENND4C, PIP5K1A, ITGB4, STARD9, ZNF446, SETD1B, SLC11A1, RPS17, HNRNPUL2, DNAJC21, HLA-C, SDCCAG8, FHIP2B, CASC3, SLC2A1, HDAC5, SPHK1, FAM3C, DNHD1, SEC16B, ATP11A, DNASE1, SUPT5H, DOCK3, GAK, IKBKB, UGGT1, BRCA1, ACY1, RPL7, IFT22, CELA2A, STRIP2, PRPF40A, SNX5, CCDC33, FBH1, OGG1, PSMB2, ARFGEF2, REM2, TRAF7, IL2RB, CDC16, CARMIL2, MUC16, TMEM207, IZUMO2, CCDC28B, ROM1, GOLGA7, ABCC3, COL7A1, RRP8, MTX2, BLK, ABCF3, RELB, HAGHL, KIF3C, PAX4, SLC6A2, NPHS1, CCHCR1, SCN4A, MYBPC2, BCL3, CCDC170, MTHFD1L, USP11, FOXH1, PM20D2, BRWD1, FGFRL1, SCAF1, PHF11, TTC4, ATP13A3, HLA-DOB, TEKT4, VRK3, LRIG2, TSC2, SYNE2, VAC14, ARHGAP23, MBD6, OTUD5, CDC42BPG, CHRD, PCNX2, SBF1, ATP1A2, SPOPL, LMO7, NOS1, THSD7A, SLC37A2, MAPKAPK3, HCFC1, IFT43, ATP13A1, EYS, IL20, ENO3, ZZEF1, PPP2R3B, SOS1, CD1C, ANO4, ANKRD36, CRHR1, MCUR1, GML, CD2BP2, SREBF1, DAB2, MUC2, WDR90, COL5A1, LAMA5, FER1L6, POMZP3, HCLS1, RNPEPL1, MVD, STUB1, KMT2E, CNTN4, AARSD1, DCDC2, CLCN7, CCDC158, SLC9C1, EXO1, AP5S1, ITIH2, AP2A1, FOXA1, ASAH1, ATG9A, CROCC, MNS1, SUGCT, UBTF, GRK2, CD300A, NFXL1, SNRPD2, THADA, SH3GLB2, CSMD1, SLC8B1, WASHC1, CCDC18, STAC2, PCNT, REV1, DSCAML1, NAALADL1, TTN, MYH6, HBZ, COL11A2, GGA3, HTR3D, SPAM1, TMEM208, SYNPR, COL9A2, TMEM134, RECQL5, ATP2B4, RUNX1T1, CATSPERZ, CALML4, THBS2, AKR1B10, HLA-B, RNASEK, PYROXD2, ITPR3, DLG3, FRAS1, ALPK2, TSC1, PRPF31, FURIN, TRPV1, PARK7, ZC3H3, ODF2, NCKAP5L, THSD4, AXL, INPPL1, PSME3, DNASE1L1, SPNS2, LILRA1, RPN2, CHD5, ARHGAP35, SCCPDH, ERCC1, EBI3, APC2, ORC1, CYTIP, GLYCTK, ZDHHC11, KAT2A, DNAH17, OSBP2, NCCRP1, CD99, LAD1, SLC1A5, ZNF346, PILRA, HELZ2, NUTM2A, DNAH5, SMCO2, VWCE, SACK1H, HIPK1, ELN, ESRP2, GJA4, KCNAB3, LAT, HLA-F, NEFH, MED20, AKR1C8, RRP9, TBC1D2B, RALGDS, HR, PTPRS, GIT1, KRT75, PPRC1, GAB2, SH3TC1, NUCB1, DOCK8, UBP1, WDR47, PAWR, VLDLR, MRPL28, UNC13A, EZR, PPP1R10, ABCC6, PLSCR5, ARHGAP9, NHERF1, HNRNPH1, CD63, RNF5, TRAPPC11, CRYBB2, COMMD10, COL1A1, PARVG, GC, TSPAN3, SFTPB, IL17RE, MYH14, NUDT5, CYP2D7, OSBPL5, MYO1C, UBAP2, HACL2, CYP2C8, PNPLA6, STRIP1, TLN1, CTRB1, ITIH4, GGT1, AWAT1, SAP30BP, CYP2E1, TIAM2, PMM1, TRPM2
